Paper: PMC8236944
Source: Rummagene, which extracts columns of genes from supplementary tables. Genes are given as human symbols even where the study used another organism, and not in the table's order.

Column: fgene-12-675053.nxml--Gene
Caption: al., 2005, 2011, 2012; Ragia et al., 2009, 2012, 2014; Gökalp et al., 2011 (**Table 4**)  Association between sulfonylureas and selected SNPs for the incidence of hypoglycemiaCYP2C9POR CYP2C9ABCC8KCNJ11CYP2C9 POR
Genes (8): NFATC2 CYP2C8 KCNJ11 PLIN1 CYP2C9 SLC29A4 SLC22A1 ABCC8
